Paper: PMC9547061
Source: Rummagene, which extracts columns of genes from supplementary tables. Genes are given as human symbols even where the study used another organism, and not in the table's order.

Column: 41467_2022_33521_MOESM10_ESM.xlsx-Figure_S1e-Figure_S1e
Genes (6): C2, C3, C4A, C5, C6, C7

Column: 41467_2022_33521_MOESM6_ESM.xlsx-Marker_genes-Supplementary_Data_3_Marker_genes_of_CAF_subclusters_from_human_lung_adenocarcinoma_GSE123904
Caption: in human lung cancer, we analysed a previously published scRNA-seq dataset of human lung adenocarcinoma**3**  Supplementary Data 3
Genes (909): A1BG, A2M, ABCA1, ABCA6, ABCA8, ABCC9, ABI3BP, ACTG1, ACTN4, ACTR2, ADAMTS1, ADAMTS12, ADAP2, ADD3, ADGRF5, ADH1B, ADIRF, AEBP1, AHNAK, AIG1, AKAP12, AKR1A1, ALDH1A2, ALDH1A3, ALDH2, ANAPC11, ANGPT2, ANGPTL4, ANKS3, ANTXR1, ANXA1, ANXA11, ANXA2, AOC3, AP2S1, APBA2, APBB2, APCDD1, APOD, APOL1, APOL3, APOLD1, ARF4, ARFRP1, ARHGAP15, ARHGAP18, ARHGAP29, ARHGDIB, ARID5A, ARL2, ARL2BP, ARL4C, ARPC2, ARPC5, ASAP1, ATF3, ATF7IP, ATP1A1, ATP5MF, ATP5PO, ATP6V0B, ATP6V1D, ATRX, AVPR1A, B2M, B4GALT1, BAG3, BANF1, BASP1, BAX, BCAM, BEX3, BGN, BICC1, BIRC3, BMP4, BPGM, BRI3, BRK1, BTG1, BTG2, C1QTNF1, C1QTNF3, C1R, C1S, C3, C7, CADM1, CALD1, CALM2, CALU, CAP2, CAPG, CAPN2, CAPNS1, CAPZB, CASQ2, CAV1, CAV2, CAVIN1, CAVIN3, CCDC102B, CCDC80, CCL19, CCL2, CCN5, CCND1, CD55, CD59, CD63, CD69, CD9, CD99, CDC42BPA, CDC42EP4, CDH11, CDH6, CDK2AP1, CDKN2A, CEBPB, CEBPD, CELF2, CENPV, CERCAM, CETN2, CFD, CFDP1, CFL1, CH25H, CHCHD10, CHI3L1, CHN1, CHPF, CHRDL1, CHURC1, CILP, CILP2, CKAP4, CLEC11A, CLIC4, CLMN, CLMP, CLSTN3, CLTC, CMTM3, CNN2, CNOT2, CNPY2, COBLL1, COL10A1, COL11A1, COL12A1, COL18A1, COL1A1, COL1A2, COL3A1, COL4A1, COL4A2, COL5A1, COL5A2, COL6A1, COL6A2, COL6A3, COL6A6, COL8A1, COL8A2, COLEC12, COMMD5, COMP, COPA, COPRS, COPS9, COPZ1, COPZ2, COX4I2, COX7A2L, COXFA4, COXFA4L2, CPE, CPM, CPXM2, CRABP2, CREB3L1, CRIP2, CRISPLD2, CSRNP1, CSRP2, CST2, CST7, CSTA, CTDSP2, CTHRC1, CTSB, CTSC, CTSD, CTSH, CTSK, CTSZ, CUTA, CXCL13, CXCL2, CXCR4, CYBA, CYBRD1, CYGB, CYP1B1, DAD1, DAP, DCN, DCPH1, DCTD, DCTN2, DDIT4, DDX17, DECR1, DENND2B, DERL3, DES, DIO2, DKK3, DMD, DNAJA1, DNAJB1, DNAJC15, DNAJC21, DNAJC8, DPT, DPYSL3, DRAP1, DSE, DUSP1, DUSP5, DYNLRB1, EBF1, ECM1, EDIL3, EDNRA, EDNRB, EFEMP1, EFEMP2, EFHD1, EGFL6, EGFLAM, EGLN3, EGR1, EGR3, EHBP1, EHD2, EI24, EID1, EIF4A3, EIF4EBP1, EIF4G2, EMP1, EMP3, ENAH, ENC1, ENPEP, EPAS1, EPS8, ERLEC1, ERN1, ERRFI1, ESAM, ETHE1, ETV1, F13A1, F2R, FAAP20, FAM114A1, FAM162B, FAM3C, FAP, FBLN1, FBLN2, FBN1, FGF7, FGFR1, FHL5, FILIP1, FKBP10, FKBP5, FKBP9, FLNA, FLNB, FMO2, FMOD, FN1, FNDC1, FNDC4, FOS, FOSB, FOXC2, FOXO1, FOXO3, FOXS1, FRMD6, FRZB, FSCN1, FZD1, GADD45A, GADD45B, GALNT1, GAS6, GASK1B, GATA3, GBP2, GBP4, GEM, GFPT2, GGT5, GJA1, GJA4, GJB2, GJC1, GLI3, GLRX, GLT8D2, GLUL, GMFG, GNAI2, GNB1, GOLM1, GOLM2, GOPC, GPC1, GPC3, GPC4, GPM6B, GPRC5C, GPX3, GPX4, GPX8, GREM1, GRK5, GRN, GRP, GSN, GSTP1, H2AJ, H2AZ2, H3-3B, HACD4, HCFC1R1, HDAC2, HDLBP, HEY2, HEYL, HHIP, HIF1A, HIGD1B, HLA-A, HLA-B, HLA-C, HLA-E, HLA-F, HLA-G, HOPX, HOXB2, HOXB3, HOXB4, HOXB5, HRH2, HSBP1, HSD11B1, HSD17B6, HSP90AA1, HSP90AB1, HSP90B1, HSPA1A, HSPA1B, HSPA8, HSPB1, HSPD1, HSPE1, HSPG2, HSPH1, HTRA1, HTRA3, IAH1, IBSP, ICAM1, ID1, ID2, ID4, IER2, IER3, IFI27, IFIT2, IFIT3, IFITM2, IFITM3, IGF1, IGF2, IGFBP6, IGFBP7, IKBIP, IL1R1, IL7R, INAFM1, INHBA, INSIG1, IRF1, IRS1, IRX3, ISLR, ISM1, ISOC2, ITGA1, ITGA11, ITGB5, ITM2B, JAG1, JCHAIN, JOSD2, JTB, JUN, JUNB, KCNE4, KCNJ8, KCNMB1, KCTD12, KDELR1, KDELR2, KDELR3, KDM6B, KIAA0930, KIF26B, KLF10, KLF2, KLF4, KLHL23, KRT10, LAMTOR4, LBH, LGALS1, LGALS9, LGI4, LHFPL6, LITAF, LMAN1, LMCD1, LMO4, LMO7, LOX, LOXL1, LPAR1, LRP1, LRRC15, LRRC17, LSAMP, LSM1, LSM8, LUM, LUZP1, LXN, LY6E, LYPD1, MACF1, MAFF, MAGED1, MAGEF1, MAN1B1, MAP1B, MAP3K7CL, MAP4K4, MARVELD1, MCAM, MCRIP1, MEAF6, MEF2C, MFAP2, MFAP5, MFGE8, MGAT1, MGP, MGST3, MIF, MINDY2, MMP1, MMP11, MMP13, MMP14, MMP2, MMP23B, MOCS1, MORF4L1, MOSPD1, MOXD1, MPLKIP, MRC2, MRFAP1, MRPL14, MRPL21, MRPL23, MRPL33, MRPL41, MRPL51, MSRB1, MSRB3, MT-ATP6, MT-CYB, MT-ND1, MT-ND2, MT-ND4, MT2A, MTDH, MTHFD2, MTPN, MUC5AC, MVB12A, MXD4, MXRA5, MXRA8, MYC, MYDGF, MYH10, MYH11, MYH9, MYL12A, MYL12B, MYL6, MYLIP, MYO10, N4BP2L2, NAMPT, NBL1, NDN, NDRG2, NDUFA12, NDUFC2, NEGR1, NEMF, NES, NEURL1B, NEXN, NFIB, NFKBIA, NFKBIZ, NME3, NME4, NNMT, NOTCH3, NPC2, NPDC1, NPNT, NPR3, NR2F1, NR2F2, NR4A1, NREP, NRGN, NRP2, NSD1, NTM, NUAK1, NUDT4, NXN, OGN, OLFML2A, OLFML3, OMD, OST4, OSTC, P2RY14, P3H3, P3H4, P4HA2, PALLD, PAM, PARM1, PARVA, PBDC1, PCDH7, PCOLCE, PDGFA, PDGFC, PDGFRA, PDIA4, PDK4, PDLIM1, PDLIM2, PDLIM4, PDPN, PEBP1, PER1, PFN1, PFN2, PGF, PHF14, PHF20L1, PHLDA1, PHLDA3, PHPT1, PI15, PIM1, PIM3, PKM, PLA2G2A, PLAT, PLAU, PLAUR, PLBD1, PLCE1, PLEC, PLEKHH2, PLIN3, PLK3, PLN, PLPP1, PLPP4, PLPP5, PLS3, PLTP, PLXDC2, PLXNB2, PMEPA1, PMP22, PNRC1, PODN, PODNL1, POSTN, PPFIBP1, PPIB, PPIC, PPP1R12A, PPP1R14A, PPP1R15A, PRDX5, PRRC1, PRRX1, PRRX2, PRSS23, PSMB6, PTGDS, PTGER4, PTGIR, PTGIS, PTK2, PTK7, PTMA, PTMS, PTP4A3, PTPN14, PTTG1IP, PXDN, PYCR1, PYURF, QSOX1, RAB11B, RAB1A, RAB28, RAB2A, RAB34, RABAC1, RAI14, RALA, RARRES1, RARRES2, RASL12, RBP1, RBP5, RCN1, RCN2, RCN3, RERG, RGCC, RGS2, RGS3, RGS5, RHOB, RHOBTB3, RHOD, RIN2, RND3, RNF149, RNF180, RORA, RPL26, RPL31, RPL32, RPL35A, RPL36A, RPL37, RPL37A, RPL39, RPL41, RPLP2, RPS13, RPS18, RPS25, RPS27, RPS27L, RPS28, RPS29, RPS4Y1, RPS8, RRBP1, RSRP1, RUNX1, RUNX1T1, RUNX2, S100A11, S100A16, S100A4, S100A6, S100P, S1PR3, SAT1, SAT2, SBSPON, SCAND1, SCGB3A1, SCIN, SCP2, SCPEP1, SDC1, SDF2L1, SEC13, SEC23A, SEC24D, SEC31A, SEC61A1, SEC61B, SEMA3A, SERINC2, SERPINE1, SERPINF1, SERPING1, SERPINI1, SERTAD1, SFRP2, SFRP4, SFTPC, SGCA, SGCD, SGCE, SGIP1, SH3BGRL3, SH3PXD2A, SHISA2, SKAP2, SLC16A3, SLC2A11, SLC2A3, SLC39A7, SLC44A1, SLC5A3, SLC6A6, SLIT2, SMARCB1, SMC4, SMCO4, SMIM19, SMIM7, SMOC2, SMYD3, SNCG, SNTB2, SNX29, SNX7, SNX9, SOCS3, SOD2, SOD3, SORBS2, SPARC, SPARCL1, SPATS2L, SPCS1, SPECC1, SPG21, SPHK1, SPOCK1, SPON2, SPP1, SPTBN1, SQSTM1, SREK1, SRP9, SRPK2, SSB, SSR3, ST3GAL4, STAT2, STAU1, STEAP1, STEAP2, STEAP4, STMN1, STOM, STRAP, SUGCT, SULF1, SULF2, SUMO3, SUSD5, SVIL, SWI5, SYNCRIP, SYNE2, SYTL2, TANC2, TAOK3, TAX1BP3, TBC1D1, TBX2, TCF12, TCF21, TCF4, TDO2, TEAD1, TFPI, TGFB1I1, TGFBR2, TGM2, THBS1, THBS2, THY1, TIMM13, TIMP1, TIMP2, TINAGL1, TM4SF1, TMA7, TMED10, TMED3, TMED9, TMEM108, TMEM119, TMEM160, TMEM167A, TMEM176A, TMEM176B, TMEM208, TMEM230, TMEM263, TMOD1, TMSB10, TMT1A, TNFAIP2, TNFAIP3, TNFAIP6, TNFRSF12A, TNFRSF19, TNFRSF1A, TNFSF13B, TP53I13, TP53I3, TPBG, TPGS1, TPM1, TPM2, TPPP3, TPST1, TPST2, TRIM22, TRPC6, TSC22D1, TSC22D3, TSC22D4, TSHZ2, TSPAN12, TSPAN15, TSPAN4, TSPAN5, TSPAN9, TSPO, TTC3, TUBA1B, TUBA1C, TUBB4B, TUBB6, TWIST1, TXN, UAP1, UBC, UBE2E1, UBE2E3, UBL5, UCHL1, UFM1, UGCG, UNC5B, UQCC2, USO1, VCAN, VCL, VGLL3, VGLL4, VKORC1, VOPP1, VTI1B, WDR1, WIPF1, WNT2, WNT5A, WSB1, XAF1, XRCC6, YIPF5, ZBTB16, ZEB1, ZFAND2A, ZFP36, ZFP36L1, ZFP36L2, ZNF106, ZYX
